Source: Rummagene, which extracts columns of genes from supplementary tables. Genes are given as human symbols even where the study used another organism, and not in the table's order.

Genes (718): ABCB11, ACAP1, ACSL5, ACTA1, ACTA2, ACTB, ACTG2, ACTN1, ACTN2, ADA2, ADAMTS17, ADAMTSL3, ADCY5, ADGB, ADIRF, ADORA3, ADRA2C, AFAP1, AGAP1, AIF1, AK4, AK7, ALOX5, ALPK1, ALS2, AMBN, AMOTL1, ANKEF1, ANKRD55, ANKS4B, ANO4, ANXA6, ANXA9, APBA1, APOBR, ARHGAP1, ARHGAP15, ARHGAP20, ARHGAP26, ARHGAP30, ARHGAP4, ARHGAP45, ARL11, ARNT2, ARSL, ARVCF, ASB2, ASGR2, ASPG, ASTN2, ATOH8, ATP10A, ATP2B3, ATP6V1C2, ATP8B4, AXIN2, B2M, B4GALNT3, B4GALT1, BAG2, BAIAP2L1, BANK1, BBOX1, BCAR1, BCAS1, BDH1, BFSP1, BIN2, BIRC5, BMP7, BOK, BRINP2, BTK, C1QB, C1QC, C1QTNF2, C1QTNF6, C3AR1, C5, CA14, CACHD1, CACNA1B, CACNA1H, CACNG4, CADM1, CALD1, CAMK2N1, CAMK4, CAMKK1, CAP2, CAPN6, CASP1, CAV1, CAVIN1, CBR1, CCDC146, CCDC148, CCDC88B, CCL26, CCL4, CCL5, CCL8, CCN5, CCNE2, CCNJL, CCNO, CCR5, CD151, CD2, CD244, CD27, CD300A, CD36, CD3D, CD3G, CD48, CD52, CD53, CD55, CD79B, CD80, CD83, CD84, CD8A, CD8B, CD96, CDC20, CDC20B, CDCA3, CDCA7, CDH12, CDH3, CDK1, CDKL4, CFAP210, CFB, CFH, CFL2, CHIA, CIITA, CITED4, CKB, CKM, CLEC2L, CMTM4, CNGA2, CNN1, CNTFR, CNTNAP1, COL1A1, COL24A1, COL6A3, COL9A2, CORO1A, CORO1C, CORO2A, CPVL, CRABP1, CRABP2, CRHR1, CRHR2, CRTAC1, CSF1R, CSF2RB, CSPG4, CSPG5, CSRP1, CTNNAL1, CTSO, CTSS, CX3CL1, CX3CR1, CXCL11, CXCL9, CXCR6, CYBB, CYRIA, CYTH4, DACH2, DAPP1, DCLK1, DCT, DENND2B, DES, DEUP1, DHRS9, DLGAP1, DLL1, DMBT1, DMPK, DNAH5, DNAJB5, DNAJC22, DOCK2, DOCK8, DOK2, DPP6, DTNA, DUSP3, DUSP8, DYSF, E2F7, EFCAB8, EFHC2, EFS, EHF, ELAPOR2, ELF5, EMB, EMID1, ENO2, ENOX1, ENPP6, EPHA3, ERAP2, ERICH2, ERICH3, ERICH6, ERN2, EVI2A, EVI2B, FABP6, FAIM2, FAM131B, FAM3B, FAM43B, FANCD2, FBN3, FBXL22, FCER1G, FCGR1A, FCGR3A, FER1L5, FERMT3, FGD2, FGFR4, FHL2, FIBIN, FLNA, FLNC, FLRT1, FLRT2, FLRT3, FNBP1, FOXN4, FSCN2, FSTL3, FYB1, FZD10, GALNT3, GALNT6, GAS2L2, GCNT3, GEN1, GFI1, GIMAP1, GIMAP4, GLDC, GLIS1, GLIS3, GMFG, GMNN, GNA15, GNAO1, GNG4, GPM6A, GPR183, GPR20, GPR31, GPR34, GPR65, GPR85, GPRASP1, GPRASP2, GPRASP3, GRIN2A, GRIN2C, GSAP, GULP1, GYG1, GZMA, HABP2, HACD1, HAS3, HAVCR1, HCK, HCLS1, HES1, HEY2, HGF, HIPK2, HMGB2, HNF1A, HNF4G, HPD, HPSE2, HS3ST2, HS3ST5, HSPG2, ICAM3, ID1, ID3, IGF1, IGSF9B, IKZF1, IKZF3, IL15, IL16, IL17B, IL2RB, IL2RG, INKA2, INMT, INPP5D, IPCEF1, IRF5, IRF8, IRS2, IRS4, ITGA4, ITGA5, ITGA7, ITGA8, ITGAM, ITGB1BP2, ITGB7, ITK, JAK3, JAM3, JPH2, KBTBD11, KCNA3, KCNB1, KCND3, KCNE5, KCNH2, KCNIP2, KCNMA1, KCNMB1, KCNQ5, KCNT2, KIF1A, KIF22, KIF2C, KLF11, KLHL23, KLHL34, KLHL6, KLRK1, KYNU, LAMB3, LAPTM5, LBP, LCA5, LCK, LCN2, LCP1, LCP2, LDLR, LEF1, LGALS1, LGALS12, LHCGR, LIMS2, LIN7A, LINGO3, LMOD1, LOXL1, LOXL2, LPXN, LRRC25, LRRC36, LRRIQ1, LTF, LUZP2, LY6E, LY75, LYZ, MAL, MAMLD1, MAN1C1, MAOB, MAP2, MAP3K1, MAP3K19, MAP3K21, MAP6D1, MATN1, MCAM, MCIDAS, MCOLN2, MCOLN3, ME3, MEOX1, MEST, MGAM2, MGAT4D, MGAT5, MGLL, MICAL1, MICAL2, MICALL1, MILR1, MIS18A, MKRN2OS, MPEG1, MPZL2, MS4A7, MSRB1, MSRB3, MSX2, MX2, MYCL, MYCN, MYH11, MYL6, MYL9, MYLK, MYO1C, MYO1F, MYOZ1, MYRF, NAALADL1, NABP1, NACC2, NCKAP1L, NDRG4, NDST3, NECAB3, NEGR1, NEK2, NEK6, NEXN, NFE2L3, NFIL3, NGB, NGEF, NGFR, NIPAL1, NKG7, NKX6-1, NLRP3, NPNT, NPPB, NR3C2, NRXN3, NTN4, NTRK3, NUAK2, NUP210, NUP62CL, OIP5, OPRL1, P2RX1, P2RX2, P2RY12, P2RY13, P4HA3, PAH, PAK6, PALM3, PARP8, PARVG, PCDH15, PCDH20, PCDH9, PCK2, PCP4, PCP4L1, PDE4C, PDE6C, PDE8B, PDLIM3, PDLIM4, PDLIM7, PDPN, PDZK1IP1, PFN1, PHACTR1, PHACTR3, PHF21B, PIGZ, PIK3AP1, PIK3CG, PITPNC1, PKDCC, PKHD1, PKHD1L1, PLA2G2D, PLA2G5, PLA2G7, PLAC8, PLCB2, PLCG2, PLD4, PLEKHG6, PLIN4, PLIN5, PLK2, PLPPR3, PLXNA4, PLXNB3, PNCK, POPDC2, PPFIA2, PPFIA4, PPP1R12C, PPP1R1A, PPP1R3C, PPP2R2B, PPP4R4, PRELP, PREX1, PRF1, PRKAR2B, PRKG1, PROSER2, PROX1, PRR5L, PRSS23, PSMB8, PSMB9, PTAFR, PTGER1, PTGER4, PTGES3L, PTN, PTPN22, PTPN7, PTPRC, PVALB, PYGM, RAB3B, RAB6B, RAC2, RACGAP1, RAPGEFL1, RARB, RASAL1, RASAL3, RASD1, RASD2, RASGRP1, RASGRP2, RASL11A, RASL12, RASSF10, RASSF3, RASSF5, RASSF9, RBFOX1, RBPMS2, RGL3, RGMA, RGS1, RGS10, RGS2, RIMKLA, RIMS1, RIMS3, RIPOR2, RNF182, ROBO1, RPH3A, RPS6KA6, RTN4RL1, RUNX3, S100G, SALL4, SAMD11, SAMSN1, SASH3, SCG3, SCN1B, SCUBE1, SDC3, SELPLG, SEMA3A, SEMA6D, SESN2, SEZ6, SEZ6L, SFXN3, SGPP2, SH3BGR, SH3BP1, SH3BP4, SHANK2, SIDT1, SIT1, SIX4, SKAP1, SLAMF6, SLC13A2, SLC13A4, SLC15A1, SLC15A2, SLC16A10, SLC1A4, SLC23A1, SLC24A3, SLC24A4, SLC25A25, SLC2A5, SLC34A2, SLC46A1, SLC7A4, SLC7A8, SLC9A7, SLCO3A1, SLITRK4, SLITRK5, SLITRK6, SMARCD3, SMTN, SNAPC2, SORBS1, SORCS1, SOWAHB, SOX7, SPAG17, SPATA17, SPEG, SPHK2, SPI1, SPINK13, SPON1, SQLE, SREBF1, SRF, SRGN, SRRM4, SSC5D, SSX2IP, ST6GALNAC4, STAMBPL1, STAP1, STARD13, STBD1, STIL, STPG1, STX3, SUSD5, SYNC, SYNM, TAC3, TAFA2, TAGLN, TBX1, TENT5B, TERT, TESMIN, TFEC, TFRC, TGFB1I1, THEMIS, TIAM1, TIFAB, TIPE2, TLN1, TLR10, TLR2, TLR9, TMC8, TMEM156, TMEM213, TMEM221, TMEM47, TMEM59L, TMEM61, TMEM63C, TMEM74, TNFAIP2, TNFRSF19, TNFSF10, TNFSF15, TNNI1, TNS1, TNS4, TP53INP2, TPM1, TPM2, TREM2, TRHDE, TRIOBP, TRO, TSPAN18, TTC29, TTLL7, TVP23A, TXNIP, TYROBP, UBD, UBE2QL1, UBE2U, UMOD, UPK1B, UPK3A, VASP, VAV1, VCL, VSTM2A, VWDE, WDFY4, WIPI1, WNK4, WNT7A, WSCD2, XCL1, XCR1, XKR5, ZBED2, ZBTB12, ZBTB16, ZNF385B, ZNF510, ZNF608, ZNF683
Column: DataSheet_1.docx-1-Gene_name
Caption: intraepithelial lymphocyte migration in the mucosal and glandular epithelium ( Figures 1A, C and **Figures S1A**)  Click here for additional data file

Genes (90): ACP5, ATP11A, ATP13A3, ATP1A1, ATP5MC3, CD2AP, CD320, CD74, CD9, CDH1, CDO1, CENPF, CFD, CLDN4, CLDN7, CLU, COL17A1, COL1A1, COL1A2, CRIM1, CTSC, DBI, DDIT4, DDT, DYNLL1, ERH, FOLR1, GLB1, GPX1, H2AZ1, HMGB1, HMGN1, HMGN2, ID3, ID4, IFITM1, IGFBP2, ITGA2, KRT18, KRT19, KRT7, KRT8, LAMA3, LCN2, LGALS1, MAP1B, MDK, MECOM, MGST1, MMP7, MRPS26, NMU, NUCKS1, PHGDH, PHYH, PLS1, PRDX2, PRNP, PRSS23, PSAP, PSMB6, PTPRF, RBP4, RPS2, RPSA, S100A1, S100A10, SLC12A2, SLC46A2, SLPI, SNRPE, SNRPG, SOD3, SOX17, SOX4, SPINT2, SPP1, STMN1, TACSTD2, TIMP1, TIMP2, TMEM238, TSPAN1, TST, TSTD1, UNC5CL, UPP1, VIM, WFDC2, ZFP36L2
Column: DataSheet_1.docx-6-FeatureName
Caption: intraepithelial lymphocyte migration in the mucosal and glandular epithelium ( Figures 1A, C and **Figures S1A**)  Click here for additional data file

Genes (7): CCL4, CCL5, CCR1, CX3CL1, CX3CR1, GAPDH, TLR2
Column: DataSheet_1.docx-8-Gene_name
Caption: intraepithelial lymphocyte migration in the mucosal and glandular epithelium ( Figures 1A, C and **Figures S1A**)  Click here for additional data file

Paper: PMC8670328
